Paper: PMC9579331
Gene lists read by software from the paper's tables and supplementary files (Rummagene). Names were converted to human gene symbols, whatever the organism studied; row order is not kept.

Column: mmc1.xlsx-Biotin-MC-HBV-Unnamed_2
Caption: Supplementary Table S1
Genes (465): MYBBP1A NOL6 SF3A2 MCM2 LMNB2 CCT8 PPP2R1A RPS18 SMARCC1 METAP2 PDS5B THRAP3 XRCC5 INTS6 RPL19 KRT14 PBRM1 USP48 POLR1E CMAS SMARCA5 PAXBP1 LOC102724594 SIN3A BAZ1A STAG2 YWHAQ VASP UPF1 ORC3 UBC ANXA2 THOC2 DDX50 RPL18 RPL10A TMPO LIG3 NOP56 KHSRP DDX39B LRPPRC CFL1 TRRAP SCAF4 HNRNPA1 CCT4 RRS1 GTF3C3 RPS2 GNL3 NUP160 MYH10 TRIM28 HEATR1 LAS1L VDAC3 A1CF HSP90B1 MCM6 NAA25 ARHGAP5 ANLN HNRNPAB CORO1C TOP1 MTA2 KRT2 PRPF8 HNRNPA2B1 PARP1 DNM2 UTP20 EEF1A1 XRCC6 H1-10 LMO7 KRT10 RPL23 SRSF1 RSL1D1 SMARCA4 H1-1 H1-5 PLS1 RAVER1 ACTN4 API5 BAZ1B RPL5 SUGP2 EDC4 MYO1D TUBB4A NUP107 MATR3 KRT8 PRPF4 BUB3 NCBP1 RPL7A URB2 MCM5 FBL GAR1 RBBP5 RPL7 DDX42 MKI67 PDCD11 INTS1 OLA1 GTF3C1 NAT10 POLR1A DDX1 DDX23 SSRP1 KRT19 PELP1 ELAVL1 ILF3 EHD4 NOC3L SERPINH1 ILF2 PTBP1 KRT9 HRNR SPTAN1 TARDBP INTS3 PRPF6 RPL38 ADD3 LMNB1 NOP58 TUBB NOP2 RAN RPL15 TRIP12 CORO1B PRPF40A CCT5 SEC23A WDR18 RPL11 RAD21 SMARCD2 ACIN1 RUVBL2 SFPQ RBM15 SLC25A5 EIF4A1 RPN2 RANBP2 CCT7 DDX47 ATAD3A SNRPD3 NUP93 MORC2 RBBP4 RAD50 ADD1 RFC1 DDX51 NOC4L MDN1 SSBP1 EEF1D AHCTF1 FEN1 NPM1 KPNA2 RPS3A AGPS EEF1G ENO1 CSTF3 RPL12 RPL26 LMNA NUP155 GRWD1 H4C1 CPSF2 XPO1 CUL3 PKM SMC3 ZFR HBA1 EIF4A3 VIL1 SF3B1 TCOF1 INTS4 VIRMA RPL29 NES MCM3 RPL14 HNRNPM ALB RPL24 H1-2 CKAP5 SNRPD1 RPL13 ARID3A GCN1 RPS5 HSPD1 EEF2 RPL30 UBTF SEPTIN9 HNRNPD RPL23A RPS4X DDX46 RPL3 NUP210 SRRT GTPBP4 NONO MYO1B MED23 SRSF7 GLYR1 CDC5L CPSF3 RBM28 KHDRBS1 GAPDH EEF1B2 MTREX GSPT2 SEPTIN7 DYNC1H1 FASN RPS16 DHX38 RAB35 NUCLEOLIN PPP1CA RPL8 DDX49 AP2A1 SEC31A RIF1 PSPC1 PHGDH PHB2 WAPL RBMX IPO5 RECQL WDR43 KDM2A VDAC1 NUP188 IPO7 TOP2B NHP2 SYNCRIP RPL4 SNRNP200 XRN2 RPL17 PNN ACTR3 KRT18 ALYREF RBBP7 ARPC1B PUF60 RPL27A SLC25A6 ADAR HNRNPU COPG1 ACTB HSPA8 PHB1 QKI HDAC1 ALDH18A1 SMARCA1 VIM INTS5 SF3B3 CNOT1 FLII CAND1 TOP2A HNRNPA3 HNRNPH1 DYNC1LI1 CCT3 DKC1 ORC5 TRA2B CANX ABLIM1 USP39 GTF3C4 EBNA1BP2 HNRNPA0 SMARCC2 DBN1 UGDH RUVBL1 SRP14 MCM4 RPN1 HSPA9 MAPRE1 ARID1A SAP18 FLNA RPS7 HYOU1 PCBP1 DDX5 URB1 DDX3X POLR2H NUP85 HSP90AA1 HDAC2 CDC73 RRP1B VARS1 SMC1A MYO18A TEX10 CLTC SF3A1 HSP90AB1 SPTBN4 RANGAP1 THOC1 MAGOHB EFTUD2 FARSA DHX15 MDH2 CCAR2 KIF4A NOC2L RBM14 MISP CSRP1 SND1 DDOST SPTBN1 TUBB2A PRDX1 NOP9 DDX17 MED14 DNMT1 XPO5 HNRNPR ZNF326 FTSJ3 ARPC4 MDC1 JUP ACTR2 DDX52 SLC25A3 MRE11 LONP1 SUPT16H DDX21 SRSF10 RPL6 NUP205 LIMA1 SCFD1 U2AF2 PRPF19 PROX1 RRP12 EZR DDX54 SPATS2L HNRNPK NIPBL NUMA1 NOLC1 DDX18 MYH9 HNRNPL KRT1 PDS5A LRRC59 HNRNPC LBR PRKDC SF3A3 CCT6A LYAR PES1 NIP7 MCM7 RPL9 DHX37 RPLP0 FARSB SAFB SYMPK SMPD4 FLNB WDR3 CCAR1 DDX39A GTF2I RBM39 TCP1 BRIX1 RPS3 KRT5 YARS1 VDAC2 CTCF HNRNPUL2 BRD1 H1-4 SMCHD1 RPL18A RCC1 SNU13 YWHAZ RCC2 KPNB1 PLS3 PCBP2 SLTM ZC3H11A RBM25 CCT2 HP1BP3 RALY YWHAE TUBA1C DHX9 ABCF1 NUP133 BCLAF1 NUP98 CHD4 SF3B2 CPSF1 EIF5B DDX24 HSD17B4 EXOSC10 EMG1 ETF1

Column: mmc1.xlsx-Biotin-linear_MC-HBV-Unnamed_2
Caption: Supplementary Table S1
Genes (256): EIF6 SPTBN1 RPS3A LACTB RPL24 RFC3 RPS14 TCOF1 RPL26 H1-0 RPN2 H1-2 LBR STT3A H4C1 HNRNPU MAGEB2 SFPQ RPS23 TPM4 RPN1 DHX9 RPL23A RPS11 RPS25 SRSF5 MYH10 RRS1 RPS7 LOC102724594 SNRPF TOP2A ARPC1B DDX21 SMARCA1 PRPF19 HNRNPC RPL9 H1-10 H1-5 SPTAN1 RPS2 GNL3 DBN1 TRA2A RPL11 NPM1 RPL35A PDCD11 MYH9 KRT10 SLC25A3 H1-4 VIM TRAM1 HSPA8 RSL24D1 RPL7 RALY PRKDC ACTB BRIX1 RPL3 KRT16 UBTF RPL18 TMOD3 SPATS2L FLNA RPL12 PHB2 PGAM5 GAR1 DDX52 DEK MYO1B RBMX NOP58 TECR RPL27 RPL13 RPL15 MYL12B DDX17 RPS9 RPL8 H1-1 DHX15 RPS18 RBM39 RPS6 PTBP1 HRNR SRSF10 DBT RPL5 FTSJ3 HNRNPL DDX18 ERLIN2 H1-3 COL18A1 H2BC11 RPS13 RPS3 XRCC5 KRT1 RPS16 XRCC6 LYAR EEF1A1 RRP8 MYO6 MYL6 KRT19 RPS4X RPL7A RAB5C KRT5 HNRNPH1 HNRNPK RRP7A HP1BP3 RSL1D1 KRT18 COX5A MYO1C MT-CO2 CALD1 RPL17 SCIN NFIC HNRNPA2B1 TUFM KRT8 HMGB1 RPS24 LRRFIP2 RPLP2 RPLP0 HNRNPD HNRNPA3 RPL4 LMO7 MATR3 RPL36 RPL19 RPL6 HNRNPAB KHDRBS1 ILF2 LUC7L2 ATAD3A ARPC2 TRA2B SAFB SRSF6 RPL10 HNRNPM HNRNPA1 NOL6 HACD3 MISP SNU13 HSD17B11 SNRPD3 ACTR3 HBA1 SSBP1 EBNA1BP2 RHOA CENPV SRRM1 WDR18 KNOP1 COIL ALB SRSF3 ACTR2 URB1 VDAC1 RPS8 RPL23 H3-7 RUVBL1 LRRC59 RPL10A RPS17 DKC1 TFAM SF3B3 SRSF1 YBX1 DDX54 ANXA2 KRT14 RPL37A NOP56 SRSF7 NOP2 PRDX1 SEC61A1 SAP18 MYO1D TMPO RPL21 HNRNPA0 CTCF RPS27A STT3B RPL34 SNRPB NUCLEOLIN NONO RBM28 MYBBP1A TUBA1B DDX47 SUB1 KRT2 RPF2 ARPC4 MAGT1 RBM34 MTCH2 FBL NMNAT1 DDOST TUBB RPL14 RPL31 RPL13A PRPF8 SLC25A1 CLTC PARP1 RAP1B VDAC2 ALYREF ABCD3 ARPC3 SLC25A5 RPL18A RPS15A ELAVL1 FLG2 DDX5 TOP1 DDX3X TMCO1 TOP2B VIL1 RPL35 KRT9 RPL28 RBM14

Column: mmc1.xlsx-MC-HBV-Unnamed_2
Caption: Supplementary Table S1
Genes (142): TXN HMGB1 RPS3A RPL7A RPS16 ACTB RPS15 RPS9 RPL23 RPL32 MYO1B RPL18 RPL15 RPL30 HNRNPA1 H1-5 DDX21 RSL1D1 RPS25 MYL12A RPL28 DEK MYH10 RPL4 RPL10A HRNR DKC1 VIL1 HNRNPL LMO7 RPL21 RAP1B CLTC MYL6 HNRNPA2B1 RPL31 KRT2 SPTBN1 WDR18 RPS3 H3-7 EEF1A1 RPL24 RPLP0 KRT5 MYH9 RPLP2 DDX5 RBMX HNRNPA0 ATAD3B TPM3 GAR1 KRT8 RPL8 NPM1 HNRNPU HNRNPC SPTAN1 SRSF1 RPL3 TOP1 H1-0 RPL35 H1-2 ALB ARPC2 H1-1 SUB1 RBM14 FBL HNRNPM KRT1 RALY HNRNPK HMGB3 MYO1D RPS6 RPL13A TOP2A RPS27A PGAM5 ANXA2 H2AC11 KRT10 BRIX1 RPL27 VIM H4C1 CHCHD3 RPS19 RPL36 DBT RPS13 SLC25A5 RPS24 RPL13 RPL14 HP1BP3 DBN1 RPL12 TUBB EBNA1BP2 LYAR RPS4X SFPQ RPL23A RPS18 ARPC4 H1-10 ALYREF RPL17 RPL26 RPS8 RPL35A VDAC1 MYBBP1A RPN1 PRDX1 KRT14 RPS26 RPS14 RPL34 RPL7 HNRNPD HNRNPA3 PARP1 TPM4 MAGEB2 TUBA1B HNRNPH1 DCD RRS1 RPL9 KRT18 RPL6 RPL37A HNRNPAB KRT9 SNU13 RPS7 RPL19

Column: mmc1.xlsx-134_protein_in_DNA_pathway-Gene_names
Caption: Supplementary Table S1
Genes (133): MKI67 SND1 RBBP7 SMARCD2 PDS5A CSRP1 BCLAF1 MDC1 HDAC2 H4C1 LMNB1 SUPT16H THRAP3 CNOT1 CORO1B BAZ1B RAD21 EHD4 DYNC1H1 CORO1C RAD50 ETF1 CPSF3 CCT2 SMC3 COPG1 PPP2R1A RPS5 CCAR1 GSPT2 SMARCA5 YWHAZ NUMA1 RBBP5 CCT8 MDN1 SSRP1 HDAC1 CCT3 SCFD1 SMARCA4 CAND1 SMARCC2 STAG2 SIN3A NIPBL EMG1 CDC5L RRP1B WAPL ANLN ARID3A CKAP5 YWHAE TARDBP SEPTIN7 SPTBN4 SMARCC1 H1-5 ARID1A ADD3 RAN MCM3 LIMA1 TRRAP RBBP4 PRPF40A DDX39B POLR1E MCM2 H1-4 DYNC1LI1 AHCTF1 MED14 NOC2L RAB35 TRIP12 LMNA RPL38 NOLC1 ABLIM1 GRWD1 LRPPRC MCM6 BRD1 PLS1 KIF4A NIP7 RCC2 SMC1A MAPRE1 SCAF4 DNM2 MED23 GLYR1 LIG3 GTF2I DHX37 PPP1CA RUVBL2 NAT10 H1-2 CCT6A CHD4 PROX1 PBRM1 ADD1 H1-1 CCT4 SEPTIN9 NES CCAR2 CUL3 CDC73 JUP CFL1 KDM2A TRIM28 FLII DDX1 CCT7 RCC1 PDS5B MTA2 PRPF6 MRE11 MCM4 FEN1 BUB3 CCT5 THOC1 INTS3 USP39
